Paper: PMC9775208
Gene lists read by software from the paper's tables and supplementary files (Rummagene). Names were converted to human gene symbols, whatever the organism studied; row order is not kept.

Column: biology-11-01827.nxml--Top_1
Caption: **Table 4**  Hub genes and their corresponding functions screened via intramodular connectivityTRIM49D2TRAJ12ACAP2STAT2SLC1A5TOP2AIGKV1-6AFF3LRP1METTL23SNORD104
Genes (7): HDAC1 CTNNB1 GAPDH UBB CD8A GP6 STAT1

Column: biology-11-01827.nxml--Top_2
Caption: **Table 4**  Hub genes and their corresponding functions screened via intramodular connectivityTRIM49D2TRAJ12ACAP2STAT2SLC1A5TOP2AIGKV1-6AFF3LRP1METTL23SNORD104
Genes (7): AKT1 PF4 UBA52 HSPA8 IRF7 CTLA4 TLR4

Column: biology-11-01827.nxml--Top3
Caption: **Table 4**  Hub genes and their corresponding functions screened via intramodular connectivityTRIM49D2TRAJ12ACAP2STAT2SLC1A5TOP2AIGKV1-6AFF3LRP1METTL23SNORD104
Genes (7): LCK RPS3 TFRC IFIH1 ITGB3 STAT3 ALB

Column: biology-11-01827.nxml--Hub_Gene
Caption: **Table 4**  Hub genes and their corresponding functions screened via intramodular connectivityTRIM49D2TRAJ12ACAP2STAT2SLC1A5TOP2AIGKV1-6AFF3LRP1METTL23SNORD104
Genes (8): LRP1 METTL23 STAT2 TOP2A TRIM49D2 AFF3 SLC1A5 ACAP2
